Source: Rummagene, which extracts columns of genes from supplementary tables. Genes are given as human symbols even where the study used another organism, and not in the table's order.

Genes (5): MT-ATP6, MT-ATP8, MT-CO3, MT-CO1, MT-CO2
Column: 41467_2021_26313_MOESM3_ESM.xls-Supplementary_Figure_4-Supplementary_Fig_4b

Paper: PMC8519961
